Paper: PMC5396081
Gene lists read by software from the paper's tables and supplementary files (Rummagene). Names were converted to human gene symbols, whatever the organism studied; row order is not kept.

Column: kaup-10-339.nxml--Gene_name
Caption: participates in various cellular processes including cell proliferation, apoptosis, cell shape, and motility. 69 **Table 2**  Table 2. List of proteins with ammonia-specific upregulated phosphosites, which can be linked to Rho protein signal transductionAKAP13ARHGAP29ARHGEF35ARHGEF5ARRB1CDC42EP4MTORTRIOVAV2
Genes (9): AKAP13, VAV2, MTOR, ARRB1, CDC42EP4, ARHGAP29, TRIO, ARHGEF5, ARHGEF35
